Paper: PMC4107114
Source: Rummagene, which extracts columns of genes from supplementary tables. Genes are given as human symbols even where the study used another organism, and not in the table's order.

Column: humu0035-0927-SD1.pdf-4-C9D
Genes (5): AVPR2, CS, EFEMP2, EFNB1, EPCAM

Column: humu0035-0927-SD1.pdf-7-FH
Genes (8): ABCA4, CFH, FH, HAMP, HFE, MYOC, PAEP, UMOD
